Paper: PMC10920883
Gene lists read by software from the paper's tables and supplementary files (Rummagene). Names were converted to human gene symbols, whatever the organism studied; row order is not kept.

Column: 41467_2024_46322_MOESM1_ESM.pdf-20-Antibody
Genes (13): CD14, CD19, CD38, CD40, CD86, CD8A, CXCR5, IL17A, IL4, ITGAE, LAMP1, NCAM1, PTPRC

Column: 41467_2024_46322_MOESM4_ESM.xlsx-Figure_1a_left_top-Unnamed_1; 41467_2024_46322_MOESM4_ESM.xlsx-Supp_Figure_top_1b_left-Unnamed_1; 41467_2024_46322_MOESM4_ESM.xlsx-Supp_Figure_bottom_1b_left-Unnamed_1
Genes (5): HDAC2, HDAC3, HDAC4, HDAC5, HDAC6
